Paper: PMC6323054
Source: Rummagene, which extracts columns of genes from supplementary tables. Genes are given as human symbols even where the study used another organism, and not in the table's order.

Column: 12276_2018_190_MOESM1_ESM.docx-1-Primer
Caption: mismatches were not predicted in the coding regions of the human genome (Supplementary Table **S1**)  Supplemental information
Genes (9): LIN28A GAPDH SOX2 HLA-B POU5F1 NANOG ICAM1 KLF4 DPPA5
